Gene lists read by software from the paper's tables and supplementary files (Rummagene). Names were converted to human gene symbols, whatever the organism studied; row order is not kept.

Genes (12): LIN28A LPL MYC PPARA PROM1 POU5F1 KLF4 AXL SATB2 CD34 EZR ALDH1A1
Column: SCI2016-3042198.nxml--Gene
Caption: primer sequences used for amplification of all the genes described above are listed in **Table 1**  Detailed list of primer sequences, with the amplicon size and annealing temperatureSATB2EWS-R1NanogPOU5F1Sox2KLF4LIN28AMYCPROM1ALDH1A1CD34EZRAXLPPARγLPL

Paper: PMC5019944
